Source: Rummagene, which extracts columns of genes from supplementary tables. Genes are given as human symbols even where the study used another organism, and not in the table's order.

Genes (23): CEBPB CREM CTCF CUX1 E2F1 E2F4 EGR1 FLI1 FOS HNF4A IRF1 JUND MAX MITF MXI1 MYC RELA RUNX1 SATB1 STAT3 USF2 VDR WT1
Column: mmc4.xlsx-Sheet1-Unnamed_1

Genes (11): CREM CTCF EGR1 FLI1 HNF4A MYC RUNX1 STAT3 USF2 VDR WT1
Column: mmc4.xlsx-Sheet1-Unnamed_3

Genes (16): ABL1 AURKB CDK1 CDK9 CHEK1 CSNK2A1 CSNK2A2 GSK3B IKBKB MAPK14 MARK2 MELK PAK1 PLK1 PRKAA1 PRKACA
Column: mmc6.xlsx-Sheet1-Unnamed_1

Genes (13): AAK1 AKT2 ALPK3 AURKB BMP2K CDK1 DAPK1 LATS1 MTOR PRKAA1 SLK STK3 TESK2
Column: mmc6.xlsx-Sheet1-Unnamed_7

Genes (21): ATM CAMK2B CAMK2G CDK1 CDK7 CHEK1 CSNK2A1 CSNK2A2 DYRK2 EEF2K GSK3B MAPKAPK2 MARK2 PAK2 PLK1 PRKACA PRKCE PRKX RPS6KA1 SGK3 WNK1
Column: mmc6.xlsx-Sheet1-Unnamed_16

Genes (8): CDK1 CLK3 CSNK1A1 CSNK2A1 CSNK2A2 DAPK1 PAK2 SRPK2
Column: mmc6.xlsx-Sheet1-Unnamed_19

Genes (16): AAK1 AURKB BMP2K CDK1 CDK17 CLK3 CSNK2A1 GRK5 HIPK2 ILK MAP3K19 MARK1 MARK3 PRKD2 RAF1 VRK1
Column: mmc6.xlsx-Sheet1-Unnamed_22

Genes (115): AAK1 ADPGK ANP32B ANXA1 API5 ATIC ATP6V1B2 BNIP5 CC2D1B CCDC191 CDK10 CDKL5 CEMIP CFAP20 CLIC4 CLK1 CORO1B CSTF1 CYTH3 DCLK1 DDX51 DDX60L DERL1 DHCR7 DPYSL2 DPYSL3 DTX3L ECHDC1 EIF2B1 EVPL FAM90A12 FOXD2 GAPDHS GOSR1 GRPEL2 GTPBP10 HMMR IFIH1 IFIT2 JPT1 JUNB KCNH7 KIF4A KTN1 MAP4K3 MED8 METAP1 METTL15 MRTO4 MTMR6 MTPAP MX1 NAA10 NAA16 NLE1 NME6 NME8 NOP14 NOSIP NT5C1B NUDT4 NUDT4B NUMB PABPC4L PCID2 PCTP PDXP PGAM4 PLEKHA7 PLOD2 PMM2 PRCC PTGES3 PTPN23 PYCR2 QKI RAB14 RANBP2 REPS1 RNF17 RNF213 RPA1 SAMHD1 SBDS SEC23B SEC23IP SENP6 SERPINB8 SHROOM2 SLC39A10 SORBS3 SPIRE1 SPTAN1 SRI SSB STX5 SUDS3 SUGT1 SWAP70 TAF15 TAGLN2 TERF2 THUMPD1 TIPRL TOPBP1 TRABD TRIM3 TYRO3 UCHL1 UHRF1 VAPB WWTR1 XAB2 ZBTB24 ZNF609
Column: mmc7.xlsx-Sheet1-Supplemental_Table_VI

Genes (341): AASS ABL1 ABL2 ACP5 ADCY9 ADGRB3 ALKAL2 ALKBH2 AMIGO3 AMMECR1L AMOTL2 AP1S1 APC2 APEX1 ARGLU1 ARHGAP1 ARHGEF16 ARHGEF17 ARHGEF18 ARMCX2 ASH1L ASPDH ATAD5 ATG2A ATM ATP1B3 BAX BICD1 BMP1 BRD10 BTBD9 C1orf116 C2CD2 C6orf58 C9orf78 CALD1 CAMSAP1 CBX4 CCDC124 CCDC14 CCDC187 CCDC85A CCN1 CCNL2 CDK5RAP2 CDYL CEMIP CENPC CEP162 CEP63 CEP68 CFAP299 CFAP47 CHID1 CHMP7 CHTF18 CLASRP CLP1 CMYA5 CNOT7 COG7 COG8 COL11A1 COL6A5 COL7A1 COQ8A CPS1 CRISPLD1 CSNK1A1 CSPP1 CTTNBP2 CUL4A DENR DHX58 DIS3 DIXDC1 DKK1 DMAC2 DNAH2 DNAH6 DNAJC25 DNMT1 DYNC2H1 DYNLT2 DYRK2 DYRK4 ECT2L EIF1AY ELL ELL2 EMG1 EML6 EMSY ENAH EPB41L2 EPOR ERC1 ERC2 EXOC5 FAM110C FAM133B FAM50A FAM90A26 FARP2 FAT2 FCHO1 FLT4 FNDC3A FUT2 FUT9 GABRD GAD2 GART GAS7 GIPR GLG1 GNE GNPNAT1 GOSR1 GPC5 GPR50 GRB2 GREB1L GRIK2 GRIPAP1 GTF2E1 GTF2F1 GTSF1 GUCY2D GUCY2F H1-1 HAGH HAUS6 HAUS8 HEATR5B HECW1 HMGA2 HOMER2 IFT81 IL12RB2 IL16 INTS1 INTS4 INTS7 IPMK IQSEC2 IRF9 ITGAL ITPR3 JPH4 KANK1 KCNH1 KCNH5 KCNJ11 KDM4B KIAA0319 KIDINS220 KIF20A KIF21B KLHDC4 LENG9 LIN9 LMTK3 LRR1 LTB4R2 MAB21L3 MAK MAP3K2 MARK2 MCAT MCTS1 MCU MDK MED23 METTL1 MEX3A MICALL1 MICU2 MLH1 MORF4L1 MPZ MRM2 MRPL40 MRPL48 MSH6 MTUS2 MUC15 MYH15 NACC1 NALCN NAV1 NCAPG NDUFC2 NEURL1B NGLY1 NHERF2 NIPBL NOM1 NOP10 NUDT3 NUF2 NUMBL NUP160 NUP188 NUP98 NXF1 OR13C8 OR4K15 OTOG PACS1 PAPOLA PARD3B PAWR PCF11 PDE8B PDZD9 PEX11B PFDN4 PHACTR1 PHAX PIGX PIH1D1 PIK3C3 PIP4K2B PIP4K2C PLEKHO1 PLP1 PNLIPRP1 PNMA6F POLR2B POLR2K POU4F1 PPARGC1B PPP1R11 PPP2R5E PPP4C PRIM1 PRORP PRPSAP1 PRSS23 PSIP1 PTDSS1 PTGES2 PTPN12 PTPN13 RABL6 RASA2 RBM42 RBM48 RELCH RETNLB RGS10 RIF1 RIGI RIMS1 RLIG1 RNASEH1 RPRD2 RPS6KA1 RPUSD4 RTF1 RTF2 RTP5 RUNX1 S100A8 SAMD15 SAMTOR SASS6 SCAF4 SCAPER SDE2 SDHAF3 SEC63 SEMA6C SESN2 SIRPA SLC22A12 SLC2A11 SLC8A1 SLFN14 SMOC1 SNX18 SORBS2 SPATA31D1 SPECC1 SPECC1L SREK1 SRGAP2 SSH2 STKLD1 SUPT5H SUPT6H SUPV3L1 SURF1 SVIL SYMPK SYNC SYNJ2 TADA2B TANK TAOK3 TBC1D8 TEX13C THAP3 TIMM21 TMPRSS5 TNRC6A TOPBP1 TRIL TRIM2 TRIM65 TRIP10 TSC2 TSSK4 TTBK1 TUBGCP3 TUT1 TXLNG UBE3C UBXN8 UCHL1 USPL1 UTP6 VPS18 VPS33A VPS52 VPS53 VSIG8 WASHC2A WDR43 WDR64 WNK1 XKR5 XPO4 ZFHX2 ZFYVE19 ZNF2 ZNF346 ZSCAN26 ZYX ZZZ3
Column: mmc7.xlsx-Sheet1-Unnamed_14

Genes (241): ABCB6 ACAT2 ACLY ADAM23 AFMID AGAP3 AJUBA ALDOC ANK2 ANXA1 APBB2 API5 ARG2 ARHGDIB ARHGEF2 ASB9 ASNS ASS1 ASTE1 BAAT BCKDK BEX2 BIRC7 BLTP3A BNC2 BZW2 C1QTNF6 C1orf21 CABLES1 CALCOCO2 CARS1 CBS CCDC71L CCN3 CCPG1 CCT4 CD55 CDK16 CDK2AP1 CDKN2C CEACAM1 CEBPD CELF2 CHMP1A CHN2 CLCN6 CLK3 CLMB CLSTN3 COA6 COL9A3 COX7A2L CPNE1 CRABP2 CTDSPL CTH CYB5B CYRIB DHCR24 DHCR7 DHRS2 DISC1 DLAT DUSP16 EIF1AD EIF4E ELOVL6 EPHA3 ERBB3 ERG28 FBXL7 FCRLA FDFT1 FDPS FLYWCH1 FMNL1 FYN GARS1 GAS2L3 GCLM GDF15 GMNN GMPR2 GPT2 GRIK2 H1-0 H1-10 H2BC11 H4C15 HAX1 HMGCR HMGCS1 HOXB9 HSD17B7 HSF4 ID2 IDH1 IDI1 IGF1R IGFBP5 IL17D INO80C INPP4B ISG20 IVNS1ABP JDP2 KCNIP3 KDM1A KHDRBS3 KHSRP KIN LDLR LGALSL LMLN LPIN1 LSS LUM LY6E MAGED1 MARS1 MBP MERTK METRN MIIP MINDY1 MOCOS MOXD1 MRPL55 MTHFD1L MTHFD2 MTRFR MVD MVK NDST3 NEDD4L NKIRAS2 NPAS1 NR4A1 NSDHL NT5M OAT OCA2 OGDH OLIG1 PABPC1L PABPN1 PANK2 PARP10 PCDH7 PCK2 PCYT2 PDGFB PFKFB4 PGM1 PHACTR1 PHGDH PID1 PIEZO1 PKM PLP1 PLSCR1 PNPLA3 POLR1H PPARGC1A PRELID3A PRXL2A PSAT1 PSPH PTGR3 PTPDC1 PTX3 PYCR1 QPRT RAB15 RAB4A RBCK1 RELB RNF145 RPL23A RPLP0 RPP25L RRAS2 RSBN1 SARS1 SAT2 SDC4 SDCBP SEMA3C SEMA6A SERPINA3 SESN3 SGSM2 SHMT1 SHMT2 SLC1A5 SLC25A10 SLC26A4 SLC26A6 SLC2A6 SLC33A2 SLC37A4 SLC6A9 SMARCA1 SPCS2 SPRYD3 SQSTM1 STARD4 STAT5A SUB1 TAF12 TAF6 TAP2 TM9SF4 TMED5 TMEM53 TMEM9 TNFRSF1A TRIM2 TRIM25 TRIM8 TRPT1 TSPY10 TUBA1A TYRO3 UAP1L1 UBE2D4 UBE2I UBL3 UCN2 USP36 VPS37A WBP1L WDR45 WTIP YARS1 YPEL2 ZBTB14 ZFYVE27 ZNF114 ZNF260 ZNF32
Column: mmc9.xlsx-Sheet1-Supplemental_Table_VIII

Genes (216): ADAR ADAT1 ADGRA3 AMN1 ANKRD10 ANXA2 AP1AR AP3B1 ARHGEF40 ARL6IP4 ARNT ASPH ATP11A ATP6V0A1 AUP1 B3GALNT1 BID C1GALT1 CALCOCO2 CANX CARD10 CAST CCAR1 CCDC43 CCNDBP1 CD44 CD96 CDPF1 CEACAM1 CENPA CERS4 CLDN1 CMTM7 COLGALT1 COPA COQ8B COX11 CPT2 CTNNAL1 CTNNB1 CYB561D1 DCAF17 DCAKD DCLRE1A DCUN1D4 DDT DEF6 DENND10 DHX30 DIMT1 DLG1 DPM3 DRC4 E2F5 EHMT2 EIF2B4 ERBB2 ERCC1 ERLEC1 ETNPPL EYA1 FAHD2A FBXO3 FDPS FKBP2 FMR1NB FURIN G6PD GAGE13 GIT2 GNAS GOSR2 GPHN GPR137 GRAMD1B GSE1 GSTM4 H4C14 HEATR5A HEBP2 HEXA HIBCH HIVEP1 HMGN1 HMGXB4 HNRNPU HOXB3 IL32 ITGB1BP1 KLHDC2 LAMA5 LIMS1 LITAF MAEA MAPK14 MARK3 MBTPS1 MEAK7 MFF MFN1 MGST3 MORC2 MRPL40 MSMO1 MTOR NADSYN1 NAP1L1 NBPF14 NCAPD3 NCDN NDUFAF6 NDUFS2 NIP7 NOL11 NOL3 NOP53 NUDT13 NUMBL OGFOD2 ORC2 OXA1L P4HA1 PCTP PDCD6IP PHACTR4 PHB1 PHTF1 PIBF1 PIGF PIK3R3 PIP5K1A PMF1-BGLAP PNRC1 POLG POLR2G POMT2 POT1 PPP4R2 PREPL PRPS2 PRRC2B PSMB10 PSMB3 PTEN PYCR2 RAB15 RAB30 RAB8B RANBP10 RANBP3 RCAN3 RDH5 RHOT2 RMC1 RMDN1 RNF135 RNF175 RPS18 SARS2 SEC23A SEC23B SEC23IP SELENOS SERPINB2 SH3YL1 SHMT1 SIN3B SIPA1L2 SIX1 SLC11A2 SLC17A5 SLC25A22 SLC25A38 SLC35A3 SLC35H1 SLC7A6 SLMAP SMURF1 SPATA20 SPHK1 SPTAN1 SRPK1 SRRM2 SRSF11 SRSF5 SSB ST3GAL1 ST7 STK11IP SUCLA2 SUMF2 SUPT20H TBC1D19 TBCE TBL2 TMEM132A TMEM161A TMEM237 TMEM263 TMOD1 TNFRSF14 TOP3B TOPBP1 TRA2A TRIM28 UBXN1 UQCC2 USP3 USP33 VAPA WDR43 WIPF2 WRNIP1 YAP1 ZNF595 ZNF707
Column: mmc9.xlsx-Sheet1-Unnamed_14

Genes (736): AACS ABCC4 ABCC5 ABHD15 ABLIM3 ACAD9 ACSF3 ADAM12 ADD1 ADGRG6 AEBP1 AFF2 AGFG2 AGO1 AGO4 AKNAD1 ALG3 ALG9 ANKK1 ANKMY2 ANKRD30A ANO7 AOX1 AP1AR APBB1 APLNR APLP1 APOB APOD APPL2 ARAF ARFGEF1 ARG2 ARHGAP17 ARHGAP6 ARHGEF12 ARHGEF16 ARHGEF17 ARHGEF18 ARID2 ARL2 ARL2BP ARL4A ARL6IP1 ARMC10 ARMC9 ARMCX3 ARVCF ASB6 ASB7 ASB8 ATF6 ATG16L1 ATG5 ATOSA ATOSB ATP1A4 ATP4B ATP7A ATP8B2 ATP8B3 ATRX AVEN AVIL BAHD1 BAIAP2 BCAP29 BCKDK BIN2 BLTP2 BMP10 BMPR2 BRAF BRAP BRWD1 BST1 BTBD8 BTN2A2 BUB1B C10orf71 C11orf96 C16orf96 C2CD5 C5 CACNA1E CADM1 CALB1 CALCOCO2 CAMP CARD6 CARF CAV1 CBLL1 CCDC102B CCDC134 CCDC170 CCDC18 CCDC185 CCDC191 CCDC74B CCDC81 CCDC88B CCNB3 CCR10 CD151 CD2 CD274 CD46 CD81 CD9 CDC20 CDC34 CDC42BPA CDC42EP2 CDC42EP5 CDK2AP1 CDKL5 CDKN2A CELF2 CENPE CENPT CEP63 CERS2 CFAP53 CGAS CHCHD1 CHD7 CHD9 CHLSN CHMP3 CHN2 CHPF CHPF2 CHRNA4 CIBAR2 CISD2 CLCA1 CLCC1 CLCN7 CLEC4G CLP1 CLPTM1L CMYA5 CNNM3 CNOT11 CNOT3 CNTLN CNTNAP1 CNTNAP3B CNTNAP4 COG4 COL1A1 COL21A1 COL23A1 COL6A2 COL7A1 COL8A1 COMMD1 COMMD4 COMMD9 COMTD1 COQ8B CORIN CORO2A CPEB2 CPSF4 CRACDL CSAD CST3 CTH CTSS CTSW CYP1A2 CYTH4 DAB1 DACT3 DAG1 DAGLA DAW1 DCAF1 DCHS1 DDX55 DERA DHCR7 DHRS7 DHX29 DIP2C DMAC2 DMBX1 DMP1 DNAH10 DNAH6 DNAH8 DNAJB6 DNAL1 DOCK10 DOCK4 DOCK9 DPH2 DYNC2H1 DYRK4 E2F8 EED EFCAB14 EHMT2 ELMO2 EMC1 EMC10 EML6 ENOSF1 EPB41 EPHX1 ERCC4 ERCC6 ERCC6L2 ERI1 ERICH3 ERLEC1 ERO1B EVPL EXOSC7 F5 FADD FADS1 FAM110B FAM111B FAM168B FAM47B FAM53B FAM90A12 FAM90A26 FARP1 FARP2 FASTKD2 FBLL1 FBXL18 FBXL5 FBXO22 FCHO1 FCHSD1 FGR FKBP11 FMN1 FMNL1 FMNL2 FMNL3 FOXM1 FST FSTL5 FTH1 FTL FZD6 GABARAPL2 GABPA GALNT11 GATC GDAP2 GDF15 GDF3 GEMIN2 GFM2 GGNBP2 GLG1 GLMN GMDS GOLIM4 GPATCH1 GPBP1L1 GPT2 GRIA4 GRIN1 GRIN3A GSK3A GTF2H5 GTF3C2 H1-3 H2BC18 HARS2 HCN1 HEATR1 HEATR5B HECTD1 HELQ HIVEP1 HIVEP3 HLA-C HNRNPUL1 HOMER3 HOOK2 HPF1 HSD17B1 HSD17B11 HSPA13 HTR1A HYCC2 IAH1 IFI35 IFNG IFT80 IGSF10 IGSF8 INTS1 IPO8 IRAK4 IRF2BPL IRF3 ISCU ISOC1 ITCH ITGA4 ITIH2 ITIH4 IWS1 KANK3 KAT6B KCND1 KCNIP3 KCNT2 KCTD5 KDM3B KDM6B KHDC4 KIAA1143 KIF22 KIF3B KLB KLC3 KLHL22 KLHL34 LAGE3 LIX1L LLGL1 LMTK1 LRBA LRRC74A LRRC8D LSM14B LSS LTB4R2 LTBP4 LTV1 LYAR MACF1 MAFF MAFG MANSC4 MAP2K6 MAP2K7 MAP4K2 MAP7D3 MAP9 MAPK15 MARF1 MAZ MCCC1 MCM9 MCUR1 MED14 MED23 MED27 MEF2D METTL1 METTL2B MFN1 MICALL2 MIMS1 MITF MKLN1 MLANA MLF1 MLH3 MOB1A MOB4 MON2 MORC3 MPHOSPH6 MPP2 MPRIP MPST MRGBP MRGPRX3 MRPL11 MRPL20 MRPL51 MRPL57 MRPS16 MRTFA MSLN MT2A MTHFSD MTMR1 MTMR2 MTRF1 MTUS1 MUC19 MYC MYCBPAP MYO15A MYO1D MYT1 NAF1 NAGA NAGPA NBN NCBP3 NCK1 NDC1 NDNF NDUFAF2 NDUFC2 NEMP1 NEU1 NF2 NFATC2IP NFRKB NFYC NGLY1 NISCH NKD1 NMI NOL8 NOVA1 NR0B1 NRP2 NSMCE2 OARD1 OBSL1 OPA3 OR1S2 ORC2 ORC6 OSGEP OSTF1 OTUD4 OTUD7B OTULIN P3H4 P4HA2 PACS2 PBX2 PCDH1 PCDHGA2 PCED1A PCIF1 PCSK1N PCYT1B PDCL3 PDP2 PDZD2 PFN3 PGAM4 PGAP3 PHACTR2 PHC3 PHF23 PHIP PHLDA3 PHLDB1 PHOX2B PHRF1 PI4KA PIEZO1 PIGZ PIKFYVE PIP4K2A PIP4K2B PIP5K1A PIWIL1 PIWIL2 PKD2L1 PKIB PLEKHA4 PLEKHF1 PLEKHG5 PLP2 PLPP7 PMS2 PODXL POGK POLR2D POLRMT POP4 POU2F3 PPFIA2 PPIE PPIL3 PPM1A PPP2R5C PRKD1 PRKD2 PROCR PRORP PROX1 PRPF40A PRR12 PSEN2 PSMD5 PTAR1 PTK2 PTP4A2 PTPN12 PTPN14 PTPN2 PTPN6 PWP2 QRICH1 RAB11B RAB27A RAB27B RAB32 RAB38 RABEP1 RABEP2 RABEPK RAD1 RAD51AP2 RAF1 RANBP17 RAPGEF2 RAPGEF6 RASSF8 RBBP6 RBBP9 RBM20 RBM7 RBP3 RBPMS RCVRN RDH14 RER1 RESF1 REXO1 RFK RFX1 RGS14 RIOX2 RIPOR3 RNASEH2B RNF25 RNF26 RPP40 RPS4Y2 RPS6KA2 RPS6KA5 RPUSD2 RRAGC RRAS2 RSPO2 RTF2 RUNX3 RWDD1 RXYLT1 S100B SAMD9 SAP30 SCD SCN1A SCNM1 SDF2 SEC14L3 SEC61A1 SECISBP2 SECISBP2L SEPSECS SERP1 SETD1A SETD2 SETDB1 SGSM1 SH3BP4 SH3BP5 SHANK1 SHANK2 SHCBP1 SHROOM2 SIPA1 SIRT1 SKA3 SKIC2 SKIDA1 SLC22A4 SLC22A8 SLC25A15 SLC25A40 SLC30A1 SLC38A9 SLC6A16 SLC7A8 SLC8A1 SLFN12 SLFN5 SLU7 SMIM20 SMYD5 SNAP91 SNRNP35 SNX29 SORBS1 SOX13 SPC25 SPIN1 SPIRE1 SPOUT1 SRA1 SRCAP STAG2 STAM2 STAMBPL1 STN1 STX6 STXBP2 SUGP2 SULF2 SUMF1 SYT5 SYTL2 SYTL3 SYVN1 TAF9 TARS3 TASOR2 TAT TBC1D24 TBC1D5 TBCC TCEAL4 TCP10L TDRD7 TENT4A TERF2IP TES TEX10 TEX2 TIE1 TLK2 TM9SF2 TMA7 TMCO1 TMEM165 TMEM200B TMEM230 TMEM245 TMEM9 TMUB1 TMUB2 TNN TNNT1 TOE1 TOGARAM2 TOPAZ1 TOR1AIP2 TP53BP2 TRAFD1 TRAK1 TRAPPC14 TRIM42 TRIM56 TRMT10A TSBP1 TSC2 TSHZ2 TSLIG2 TSNAXIP1 TSPAN14 TSTD2 TTBK1 TTC13 TTF1 TTK TTLL4 TTLL6 TTPAL TUBA4B TYRO3 UBE2G1 UBE3B UBN2 UGGT2 ULBP3 UNK USF2 USH1G USP11 USP17L8 USP29 USP39 USP53 USP6NL UTRN VAC14 VAMP7 VKORC1 VPS11 VPS16 VPS33A VPS8 VRK2 WASF1 WDR64 WDR7 WDR70 WFS1 WIPF1 WNK1 XIRP2 XPC XPOT YIF1B YIPF3 YIPF4 YJU2 ZBTB7B ZEB1 ZFAND3 ZFAND5 ZFAND6 ZFP37 ZFYVE19 ZKSCAN1 ZMAT2 ZMYM2 ZNF219 ZNF3 ZNF318 ZNF346 ZNF428 ZNF511 ZNF516 ZNF609 ZNF709 ZNF777 ZNF837 ZNFX1 ZSWIM8 ZWILCH ZZEF1
Column: mmc10.xlsx-Sheet1-Supplemental_Table_VIIII

Genes (778): AARSD1 AASDH ABCB6 ABCC2 ACACA ACACB ACHE ACSL5 ADCY6 ADGRV1 ADPRHL1 AEN AGO1 AHI1 AHSG AIRE AK6 AKAP1 AKT1 ALAS2 ALCAM ALDH1L1 ALDH1L2 ALDH4A1 ALKBH5 ALPK2 ALPK3 ANKIB1 ANKRD18A ANKRD26 ANKRD50 ANKS1A ANKS3 ANKS6 AP1AR APCDD1L APLP1 ARFGEF2 ARFIP2 ARHGAP12 ARHGAP17 ARHGAP23 ARHGAP39 ARHGAP9 ARHGEF11 ARL1 ARL6IP1 ARL6IP5 ARMC3 ARMCX2 ARSA ARVCF ASB4 ATF6 ATG4B ATG7 ATOSA ATP13A1 ATP13A4 ATP1A4 ATP2B3 ATP6V0A4 ATRIP ATXN1 AURKA AZIN1 BAAT BACH2 BDH2 BFSP2 BIN2 BIRC6 BLTP1 BMP1 BMP7 BNIP2 BOD1L1 BOD1L2 BOLL BRAT1 BRF1 BRME1 BRWD1 C10orf67 C16orf89 C18orf21 C1QB C1RL C1orf198 C1orf35 C1orf52 C22orf42 C2CD4D C3 C6orf132 C9orf40 CACUL1 CADM1 CAGE1 CALCOCO1 CAMP CARD8 CARD9 CASKIN1 CASQ1 CAVIN4 CCDC12 CCDC141 CCDC157 CCDC178 CCDC30 CCDC43 CCDC51 CCDC9 CCNA2 CCNB1 CCNH CCPG1 CD180 CD248 CD9 CDADC1 CDC42BPA CDH24 CDHR1 CDK11A CDK20 CDK2AP1 CDK5RAP2 CDKL2 CDKN2AIP CDR2L CEBPB CEMIP CEND1 CENPE CEP104 CEP128 CEP131 CEP162 CEP68 CEP97 CERCAM CERT1 CETN2 CFAP20DC CFAP251 CFD CFHR5 CHAMP1 CHD6 CHST6 CHSY1 CIB2 CIRSR CNGA3 CNN1 CNOT10 CNOT11 CNPY3 CNTRL COG1 COG2 COIL COL18A1 COL5A1 COL5A3 COL6A3 COL9A2 COMMD3 COMMD5 COX17 CPLANE1 CPSF4 CRABP2 CREB5 CRYBG2 CTDP1 CTNNA2 CTNNA3 CUL4B CUX2 CXXC1 CYGB CYLC1 CYP11B2 CYP27A1 CYTH4 DAB2IP DBX2 DCAF15 DCDC1 DCK DCTN5 DDHD2 DDX20 DEF8 DENND1C DESI1 DHX30 DHX8 DLGAP5 DNAH11 DNAH3 DNAH5 DNAJA4 DNAL1 DOCK11 DOCK8 DOP1A DOT1L DPY19L1 DPYS DSG1 DUS2 DUS3L DUSP19 DVL2 DYRK2 EDEM3 EDN3 EEF1A2 EFL1 EIF2AK4 EIPR1 ELF2 ELMO1 ELMO2 ELOA2 EML3 EPS15 EPS8L2 ERAL1 ERLEC1 ERN1 ERO1B ESF1 ETFRF1 ETV2 EXO1 EZH2 FAM110A FAM131A FAM161B FAM171A2 FAM186A FAM186B FARP2 FAT1 FAT3 FAT4 FBRSL1 FBXL15 FBXL7 FBXW7 FCHO2 FDX1 FDXR FEM1A FGD6 FGF19 FHL1 FHL5 FIGLA FILIP1L FKBP5 FLOT1 FNDC3B FOXA2 FOXD4L1 FOXJ2 FOXN2 FOXO3 FRA10AC1 FRAS1 FRMPD1 FSIP2 FYN FZD1 FZD6 FZR1 GABRA4 GADL1 GALNT13 GALNT6 GARIN4 GCLC GDF7 GEMIN4 GEMIN7 GFAP GGA2 GIMAP8 GIT1 GLDN GLI2 GLMN GLTP GNL2 GNS GOLGA1 GOLIM4 GPC1 GPN1 GPRASP3 GPRIN1 GRID1 GRIP1 GRIP2 GTF2E1 GTF3C1 GTF3C3 H2BW2 HCN4 HDHD3 HEBP2 HECTD1 HERC4 HERC5 HES2 HIP1 HIVEP2 HMGN3 HNMT HOXC6 HPCAL1 HPDL HTR1B ICE1 IFNW1 IFRD1 IFT81 IGF1R IGFBP7 IGSF9B IL7 IMPG2 INTS4 IPO11 IRAG1 IRAG2 IREB2 IRF2BP2 IRX6 ITGA7 ITIH2 ITPK1 JPH4 JUP KATNAL1 KCTD16 KDM6A KIAA1586 KIF1B KIF1C KIF20A KIF20B KIF27 KIR3DL2 KLB KLHL33 KLHL8 KRT2 KTI12 L3MBTL2 LAMP1 LCA5L LCP1 LEO1 LIN54 LMAN2 LPCAT2 LRMDA LRRC2 LRRC56 LRRC8E LRRK1 LRTM3 LSM7 LTBP1 LUC7L LY6E LYST MACF1 MAEL MAGEA10 MAGEA8 MAIP1 MAML2 MAMLD1 MAN2B2 MAP1S MAP3K19 MAP3K2 MAP3K4 MAP7D2 MAP7D3 MAPK15 MAPKAP1 MAPKAPK2 MAST1 MAST2 MAST3 MBLAC2 MBOAT7 MCM10 MEA1 MED1 MED13 MED29 MED4 MEFV METTL13 METTL2A MFF MFN2 MGP MINK1 MLIP MMP14 MMP3 MMUT MORC1 MROH5 MRPL30 MRPL40 MRPS18C MSANTD4 MTERF2 MTHFS MTHFSD MTMR3 MTMR6 MTRF1L MTUS2 MUC16 MXRA7 MYH15 MYH6 MYL1 MYO15A MYO18A MYO1F NAGA NARS2 NBEAL1 NBR1 NCAPG2 NCOR2 NDUFA7 NDUFS1 NEB NEDD1 NELFA NFATC2IP NFE2L1 NFS1 NFX1 NFXL1 NHEJ1 NHSL1 NKIRAS2 NLRC4 NLRP1 NOC4L NOCT NOL11 NOL3 NPAS3 NPC2 NPHP3 NPHP4 NPRL3 NSMCE3 NSUN4 NUBPL NUDCD3 NUFIP1 NUP188 NUP37 NUP43 NYNRIN OIP5 OLR1 OR52P1 ORC3 OSBPL11 OSBPL1A OSBPL3 OSER1 OTOGL OTULIN OXR1 P2RX6 PABPC4L PACS1 PAH PALM2AKAP2 PAPOLA PAPOLG PASD1 PATJ PCLO PCSK5 PCSK6 PDCD2L PDCL PDE1C PDE9A PDGFRA PDZD4 PEX1 PHF23 PHYHIP PIGX PIK3C2B PIK3C3 PINX1 PIP4P2 PITHD1 PIWIL1 PKD1L1 PLCB3 PLCD3 PLCH1 PLEKHG1 PLEKHG3 PLIN4 PLP2 PML PODNL1 POGZ POLA2 POLD2 POLR2K POLR2M POP4 POP7 POR POU3F4 PPIL3 PPM1J PPP4R2 PRAM1 PRAMEF25 PRB4 PRDM1 PRIM1 PRKCQ PRKD3 PRKG1 PRODH2 PRPF18 PRSS54 PRX PSME3IP1 PTER PTPN13 PTPN3 PTPRU PUM2 PVR PWWP2A PYGO2 PZP R3HDM1 RAB35 RABL6 RALGDS RAPGEF3 RBFOX2 RBM23 RBM42 RCC1L RDH13 RDH14 REC8 RELCH REN RENBP RER1 REXO4 RGS4 RILPL1 RIMS1 RIMS2 RMDN3 RNF157 RNF208 RNF214 RNF31 ROCK1 RPAP3 RPS6KA1 RUFY1 RUNX2 RWDD1 S100A1 S100A3 SACK1E SACS SAMD7 SATB2 SBF2 SCAF4 SCARF2 SCOC SCRN2 SDE2 SEL1L SEMA3B SEMA6A SEMA6D SENP2 SERP1 SERPINB5 SFXN3 SH3BGRL SH3GLB2 SIL1 SINHCAF SKIL SLC12A2 SLC13A5 SLC25A17 SLC25A35 SLC2A1 SLC35G2 SLC38A10 SLC44A3 SLC4A7 SLC7A8 SLIT3 SMARCAD1 SMARCD2 SMC1B SMIM13 SNX27 SOCS5 SOX21 SP9 SPAG17 SPATA18 SPATA19 SPDL1 SPG7 SPRN SPRYD4 SPTB SRCIN1 SRF SS18L2 SSR3 STK4 STKLD1 STPG2 STT3A STT3B STX18 STXBP3 SUCO SUFU SYNJ2 TAF9 TANK TAOK3 TARS3 TAS2R20 TATDN1 TATDN3 TBC1D3F TBCE TBX20 TCEA2 TCF20 TCIRG1 TDRD9 TEKT5 TERF2IP TEX50 TFB1M THOC1 THOC3 TIMP3 TJAP1 TLK1 TLN2 TMC7 TMCO2 TMED1 TMEM205 TMEM214 TMF1 TNFAIP3 TNFRSF13B TNNT1 TNPO3 TNRC18 TNRC6B TOE1 TOP3B TOR1A TOR1B TPCN1 TRAM1 TRIM24 TRIM37 TRIT1 TRMT10B TRPC3 TRPC4 TRPC6 TRPT1 TRUB1 TSC22D4 TSPYL1 TTC27 TTC9 TTLL6 TUBA3E TULP1 TUT4 U2SURP UBE2QL1 UBQLNL UGT8 ULK4 UNC119B UNC79 UPF3A USE1 USP1 USP11 USP24 USP3 VILL VMA22 VPS13C VPS26B VRK1 VRK2 VSIG10L2 VTI1B WASL WDR27 WDR4 WDR44 WDR75 XAB2 XIRP1 XYLT2 YEATS2 YIF1A ZAR1L ZBTB35 ZBTB40 ZBTB5 ZBTB7A ZC3H12C ZC3H12D ZCCHC3 ZFC3H1 ZFYVE16 ZGPAT ZNF106 ZNF202 ZNF335 ZNF33A ZNF354A ZNF462 ZNF469 ZNF503 ZNF568 ZNF579 ZNF777 ZNF827 ZWINT ZYG11B
Column: mmc10.xlsx-Sheet1-Unnamed_14

Paper: PMC11259815
